Paper: PMC6942362
Gene lists read by software from the paper's tables and supplementary files (Rummagene). Names were converted to human gene symbols, whatever the organism studied; row order is not kept.

Column: 12974_2019_Article_1692.nxml--Cytokines_pg_μg
Caption: we have reported a kinetic study of cytokine and chemokine release after experimental meningitis [**1**]  Increased inflammatory mediator levels 24 h after experimental meningitis induction in the PFC and hippocampus. The results are expressed as the mean ± SEM for n = 5–6 ratsControlIL-1aIL-1βIL-4IL-5IL-6IL-7IL-10IL-12IL-13IL-17IL-18TNF-αINF-γ
Genes (8): IL5 IL7 IL18 IL4 IL13 IL17A IL10 IL6
